Gene lists read by software from the paper's tables and supplementary files (Rummagene). Names were converted to human gene symbols, whatever the organism studied; row order is not kept.

Genes (6): C2, C3, C4A, C5, C6, C7
Column: 216_2024_5469_MOESM1_ESM.docx-0-Controls_n_8

Paper: PMC11416360
